Paper: PMC13677774
Gene lists read by software from the paper's tables and supplementary files (Rummagene). Names were converted to human gene symbols, whatever the organism studied; row order is not kept.

Column: mmc3.xlsx-Sheet3-Unnamed_1
Genes (89): OPCML, FGB, SLC11A1, RAPGEFL1, ARHGEF38, DIO2, IL1R2, NRGN, HEBP1, CCR9, SLC38A4, MMRN1, NOS1, PRLHR, TTR, ASIC4, NRIP3, SLC25A34, FOXN4, ATP6V0D2, FABP9, PPP2R2C, SFRP4, IMPG1, APLNR, RHCG, CBLN1, WIPF3, GMNC, KNG1, ETV4, IL12A, MEOX1, CTSD, EPHA1, C6orf132, GPR149, PJVK, INSC, ATF3, F13A1, GSTA3, KCNA5, SLC7A2, IFIT5, DRD3, SLC35F3, TMEM52B, FAT2, GCG, LY86, GABRP, SERPINB5, B3GNT7, SLC4A9, SNCA, TMEM174, CHRNA9, SLC9A2, TMIGD1, PLD5, IRX6, IRF6, C1QL3, KRT80, KLF15, MC4R, IL22RA1, CDH18, SLC26A1, THRSP, NTRK1, AJAP1, KCNG1, GRIN2B, HBE1, HMOX1, DBX2, TSPAN1, GRID2, KMO, CADM2, SLAIN1, TMEM158, KRT7, APOLD1, ATP6V1G3, AKAP6, GPNMB
